Paper: PMC8431782
Gene lists read by software from the paper's tables and supplementary files (Rummagene). Names were converted to human gene symbols, whatever the organism studied; row order is not kept.

Column: ijms-22-09629.nxml--UPS
Caption: Various DUBs are associated with lung cancer. A few of them are listed in **Table 2**  Representative DUBs and their associations with lung cancerUSP1USP7USP8USP14USP17USP22USP28USP36USP37USP39USP44
Genes (11): USP1, USP14, USP17L2, USP22, USP28, USP36, USP37, USP39, USP44, USP7, USP8
